Paper: PMC5177775
Gene lists read by software from the paper's tables and supplementary files (Rummagene). Names were converted to human gene symbols, whatever the organism studied; row order is not kept.

Column: oncsis201677a.nxml--Gene
Caption: Master Mix (Life Technologies Co., Carlsbad, CA). Primers used for RT-qPCR are listed in **Table 2**  Primers designed for the RT-qPCR assay in the validation studyMecp2Appl1ZFHX4BCL2L2IRF2BP2PID1PPARGC1ACSMD3ATP8B2TANC2
Genes (8): BCL2L2, ATP8B2, PID1, ZFHX4, IRF2BP2, PPARGC1A, CSMD3, TANC2
